Source: Rummagene, which extracts columns of genes from supplementary tables. Genes are given as human symbols even where the study used another organism, and not in the table's order.

Genes (8): GSTM4, CDK18, GCSH, ATP6V0A2, TSC2, VHL, EZH2, NCAN
Column: 1471-2105-12-S4-S2.nxml--Protein
Caption: splice sites with known changes affecting splicing and of relevance for diseases are listed. **3**  SNPs with known changes in splicing identified by AASsitesGSTM4PCTK3VHLTSC2GCSHNCANEZH2ATP6V0A2

Paper: PMC3194194
